Paper: PMC3037315
Source: Rummagene, which extracts columns of genes from supplementary tables. Genes are given as human symbols even where the study used another organism, and not in the table's order.

Column: 1752-0509-5-13-S9.XLS-38_candidates_T1D_table-Unnamed_1; 1752-0509-5-13-S9.XLS-38_candidates_T1D_list-Human_Gene_acc_ensembl
Caption: genetically identified T1D susceptibility regions either in human, rat and mouse [25-27] (Additional file **9**)  Additional file 9T1DBase annotation of the 38 T1D candidates. Genomic Co-localization of the candidates with a susceptibility region to T1D (Genetic Confirmed Region) in either human, mouse or rat; expression in beta cells/Islets (Expression in Beta Cells/Islets) and manual curation by T1DBase (T1D Annotation) are annotated by Boolean ("1"). The number of publications with T1D candidate gene co-citation is also given (T1D Publications)  Click here for file
Genes (35): AP1M1, AP2M1, BCL6, CBL, CCT5, CD4, CD80, CD86, CREBBP, CSK, DYRK1B, EP300, FOS, FYN, GAPDH, HSPA5, HSPA8, HSPD1, JAK2, JUN, KAT2B, LMNA, LMNB1, MAVS, NFKB1, NR3C1, PA2G4, PEDS1-UBE2V1, PIK3R1, PSMC2, SMARCA4, SPINT2, STAT1, STAT3, STAT5A

Column: 1752-0509-5-13-S9.XLS-38_candidates_T1D_table-Unnamed_2; 1752-0509-5-13-S9.XLS-38_candidates_T1D_list-Gene_name
Genes (38): AP1M1, AP2M1, BCL6, CBL, CCT5, CD4, CD80, CD86, CREBBP, CSK, DYRK1B, EP300, FOS, FYN, GAPDH, HSPA5, HSPA8, HSPD1, JAK2, JUN, KAT2B, LMNA, LMNB1, LYN, MAVS, NFKB1, NR3C1, PA2G4, PIK3R1, PRKDC, PSMC2, SMARCA4, SPINT2, STAT1, STAT3, STAT5A, UBE2V1, VDAC1

Column: 1752-0509-5-13-S2.XLS-Additional_file_2-Unnamed_1
Caption: The reconstructed HIN is composed of 416 viral proteins (distributed into 8 viral groups, **2**)  Additional file 2Virus-host protein-protein interactions. The dataset of 2,099 virus-host protein-protein interactions  Click here for file
Genes (1098): A2M, ABCE1, ABITRAM, ABL1, ABT1, ACE2, ACOT8, ACP1, ACSM3, ACTA2, ACTB, ACTC1, ACTL6A, ACTN1, ACTN2, ACTN4, ACTR2, ACY3, AEBP1, AFDN, AGFG1, AGRN, AGT, AHNAK, AHR, AHSA1, AIP, AK6, AKT1, ALB, ALDH4A1, ALDOB, ALG13, AMBP, ANGPT4, ANGPTL1, ANKRD12, ANKRD28, ANXA2, ANXA6, AOC1, AP1B1, AP1M1, AP2A1, AP2B1, AP2M1, AP3D1, AP3M1, APOA1, APOA2, APOB, APOBEC3A, APOBEC3B, APOBEC3F, APOH, APOL3, ARAP1, ARF1, ARFIP2, ARHGAP32, ARHGEF10L, ARHGEF6, ARNT, ARPC2, ASF1B, ASGR2, ASXL1, ATF2, ATF3, ATF4, ATF5, ATF6, ATP1B1, ATP5MC3, ATP6AP1, ATP6V1E1, ATP6V1G1, ATP6V1H, AUP1, AZGP1, BAG4, BAK1, BANF1, BAX, BCAN, BCAP31, BCAR1, BCKDK, BCL11B, BCL2, BCL2A1, BCL2L1, BCL2L11, BCL2L2, BCL6, BCLAF1, BECN1, BEND5, BHMT, BIK, BIN1, BIRC7, BLNK, BMAL1, BNIP1, BNIP2, BNIP3, BNIP3L, BRCA1, BRD4, BTF3, BTRC, C1QBP, C1orf94, C7, CAD, CALCOCO2, CALM1, CALM2, CALM3, CALR, CAMLG, CANX, CARM1, CASKIN2, CASP1, CASP3, CASP6, CASP8, CAV1, CBL, CBX3, CBY1, CCDC110, CCDC14, CCDC66, CCDC86, CCHCR1, CCL1, CCL2, CCN2, CCNA1, CCNA2, CCND1, CCND2, CCND3, CCNE1, CCNE2, CCNH, CCNO, CCNT1, CCNT2, CCR5, CCT3, CCT5, CD209, CD247, CD4, CD46, CD5L, CD68, CD74, CD80, CD81, CD82, CD86, CDC123, CDC23, CDC25C, CDC42, CDC6, CDK1, CDK16, CDK2, CDK4, CDK6, CDK7, CDK8, CDK9, CDKN1A, CDKN1B, CDKN2A, CDSN, CEBPB, CELSR2, CELSR3, CENPU, CEP152, CEP192, CEP57, CEP68, CEP85, CERS4, CFAP100, CFL1, CFP, CHD3, CHD4, CHEK1, CHEK2, CHPF, CHRNA5, CIDEB, CINP, CIRSR, CIT, CLEC4M, CLK1, COL4A2, COPB1, COPS3, COPS4, COPS5, COPS6, CORO1B, COX4I1, CPAP, CRABP1, CREB1, CREB3, CREBBP, CREM, CRK, CRKL, CSF1R, CSK, CSNK2A1, CSNK2A2, CSNK2B, CTBP1, CTBP2, CTDP1, CTNNA1, CTSB, CTSC, CUL1, CUL4A, CUL5, CXADR, CXCR4, CYP4F3, DAB2, DAXX, DBI, DCAF1, DCAF6, DCTN1, DDB1, DDIT3, DDX1, DDX11, DDX20, DDX39B, DDX5, DEAF1, DERL1, DES, DHX9, DICER1, DIP2A, DKK3, DLG1, DLG4, DLGAP5, DNAJA3, DNAJB1, DOCK5, DOCK7, DPF1, DPP7, DUSP6, DYNLL1, DYNLT1, DYRK1B, E2F1, E2F2, E2F3, E2F4, E4F1, EBNA1BP2, EED, EEF1A1, EEF1D, EEF2, EFEMP1, EFEMP2, EFNB2, EFNB3, EGFL7, EGFR, EGR1, EGR2, EGR3, EIF1, EIF2AK2, EIF2AK3, EIF3D, EIF3E, EIF3F, EIF3H, EIF3M, EIF4A2, EIF4ENIF1, EIF4G1, EIF4H, EIF5A, EIF5B, ELAC2, ELANE, ELF2, ELOC, EMD, ENOX2, EP300, EP400, ERBB2, ERC1, ERCC2, ERLIN1, ESRRA, ETS1, FADD, FAM120B, FAM135A, FAM168B, FAS, FBL, FBLN1, FBLN2, FBLN5, FBN1, FBN3, FBXL20, FBXO2, FBXW11, FBXW4, FBXW7, FCHSD1, FCN1, FES, FETUB, FEZ1, FGB, FGG, FIGNL1, FKBP7, FKBP8, FLAD1, FMNL1, FN1, FOS, FOXM1, FRMPD4, FRS3, FTH1, FTL, FUCA2, FUNDC2, FURIN, FXYD6, FYN, GAA, GAB1, GADD45GIP1, GALC, GAPDH, GATA1, GATA3, GBF1, GBP2, GCA, GEMIN2, GFAP, GFPT2, GIPC1, GLI2, GLRX3, GLYR1, GNAO1, GNB2, GNB5, GOLGA2, GON4L, GOPC, GOT1, GPRASP1, GPRASP2, GPS2, GRB2, GRN, GSK3A, GSK3B, GSN, GTF2A1, GTF2B, GTF2E1, GTF2E2, GTF2F1, GTF2F2, GTF2H1, GTF2H2, GTF2H3, GZMB, H1-0, HACD3, HAO1, HARS2, HAX1, HCFC1, HCK, HDAC1, HDAC2, HDAC4, HDAC5, HDAC9, HIC2, HIF1A, HIPK2, HIVEP2, HLA-E, HLA-G, HMG20A, HMGA1, HMGB1, HNRNPA1, HNRNPK, HNRNPUL1, HOMER3, HOXD8, HPN, HPRT1, HSP90AA1, HSPA1A, HSPA4, HSPA5, HSPA8, HSPD1, HSPE1, HTATIP2, HTATSF1, ICAM3, IFIH1, IFNG, IGFBP3, IKBKB, IL10RA, IL18, IL18R1, IL1B, IL4I1, IL6ST, IMMT, INA, INO80E, INPP5K, IPO4, IPO5, IPO7, IQGAP1, IQGAP2, IRAK2, IRF1, IRF3, IRF7, ISLR, ITCH, ITGA3, ITGAL, ITGAV, ITGB1, ITGB4, ITGB5, ITIH4, JAG2, JAK1, JAK2, JPH4, JUN, JUNB, JUND, KANSL2, KARS1, KAT2A, KAT2B, KAT5, KBTBD4, KCNK3, KDR, KHDRBS1, KIAA1549, KIF17, KIF1A, KIF22, KIF4A, KIF7, KIN, KLC1, KPNA1, KPNA2, KPNA3, KPNA4, KPNA5, KPNA6, KPNB1, KRT18, KRT19, KRT36, KRT8, L3MBTL3, LAMA5, LAMB1, LAMB2, LAMB3, LAMC3, LAMTOR5, LARP7, LCK, LDB1, LGALS1, LGALS2, LGALS3BP, LGALS9, LMBRD1, LMNA, LMNB1, LPXN, LRP1, LRRCC1, LRRTM1, LTAP1, LTBP4, LTBR, LTF, LZTS2, MACROH2A1, MAD1L1, MAD2L2, MAGED1, MAGI1, MAN2B1, MAP3K5, MAPK1, MAPK12, MAPK3, MAPK7, MAPRE1, MAPRE3, MARCO, MAVS, MBD2, MCL1, MCM7, MCRS1, MDFI, MDFIC, MDM2, MDM4, MED17, MED29, MED4, MED6, MED8, MED9, MEGF6, MEGF8, MFSD1, MGP, MKRN1, MLXIP, MMP1, MMP24OS, MMRN2, MNDA, MOB1A, MOB4, MON1B, MORC4, MPDU1, MROH7, MRPL41, MRPS23, MS4A6A, MSANTD3, MST1R, MSX2, MT2A, MVP, MX1, MYC, MYCN, MYD88, MYH9, NACA, NAP1L1, NAP1L2, NCAN, NCK1, NCOA1, NCOA2, NCOA3, NCOA6, NDRG1, NDRG2, NDUFV3, NECTIN1, NEDD4, NEDD4L, NEDD9, NEFM, NELL1, NELL2, NFATC2, NFIC, NFKB1, NFX1, NID1, NID2, NME1-NME2, NMT1, NMT2, NOLC1, NOP53, NOTCH1, NOTCH2, NOTCH4, NPL, NPM1, NR1H4, NR2F1, NR3C1, NR4A1, NRBP1, NRF1, NTN4, NUCB1, NUCB2, NUCLEOLIN, NUP214, NUP42, NUP98, NXF1, NXT1, OAS1, OAZ1, OBSCN, OPTN, ORC2, P2RX5, PA2G4, PABPC1, PACS1, PAK1, PAK2, PAK3, PAK4, PARP1, PARP4, PATZ1, PCDH1, PCNA, PCNX4, PCYT2, PDCD2, PDCD6IP, PDE4DIP, PDE6G, PDGFRB, PDLIM5, PDPK1, PEDS1-UBE2V1, PFDN2, PFDN5, PFN1, PHKA1, PHKA2, PHKB, PHYHD1, PIAS1, PIAS2, PICK1, PIGS, PIK3CB, PIK3R1, PIK3R2, PIN1, PITX1, PKM, PKN1, PKN2, PKNOX1, PKP4, PLCG1, PLEKHG4, PLOD1, PLS1, PLS3, PLSCR1, PML, PNPLA8, POLA1, POLB, POLD1, POLD2, POLG, POLR2A, POLR2G, POMP, POU2F1, POU3F2, POU5F1, PPARA, PPIA, PPIB, PPIC, PPP1CA, PPP1CC, PPP1R13L, PPP2CA, PPP2R1A, PRKACA, PRKAR1A, PRKAR2A, PRKCA, PRKCQ, PRKX, PRMT1, PRMT2, PRMT5, PRMT6, PRP4K, PSIP1, PSMA2, PSMA3, PSMA4, PSMA6, PSMA7, PSMB1, PSMB10, PSMB2, PSMB4, PSMB5, PSMB6, PSMB7, PSMB8, PSMC1, PSMC2, PSMC3, PSMC4, PSMC5, PSMD11, PSME3, PSTPIP1, PTBP2, PTGDS, PTGS2, PTK2, PTMA, PTPA, PTPRN2, PURA, PXN, RAB14, RAB24, RAB5A, RABAC1, RABEP1, RAC1, RACK1, RAD18, RAD23A, RAD23B, RAD51, RAE1, RAF1, RAG2, RAI14, RAN, RANBP9, RARA, RARB, RASA2, RASAL2, RB1, RBBP4, RBBP7, RBCK1, RBL1, RBL2, RBM3, RBM4, RBP1, RBP4, RBPJ, RBPMS, RCBTB1, RCHY1, RCN2, RCN3, RELA, RHOA, RIGI, RINT1, RIPK1, RMDN3, RNF216, RNF31, RNGTT, RPA1, RPA2, RPAIN, RPL23A, RPL24, RPL3, RPL4, RPL6, RPLP0, RPN1, RPN2, RPS20, RPS25, RRM1, RSF1, RSPH3, RTN3, RTRAF, RUFY3, RUSC2, RXRA, S100A10, SAMHD1, SARAF, SART3, SAT1, SBF1, SCARB1, SCRIB, SDC2, SDCCAG8, SDF2, SEC24C, SECISBP2, SELENOM, SEPTIN10, SEPTIN6, SERPINB1, SERPINF1, SERPINF2, SERPING1, SERTAD1, SESTD1, SET, SETD2, SF3B2, SFRP4, SGTA, SH3GL1, SH3GLB1, SH3KBP1, SHC1, SHFL, SHROOM3, SIAH1, SIPA1L1, SIVA1, SKP1, SKP2, SLAMF1, SLC22A7, SLC25A23, SLC25A4, SLC2A1, SLC30A1, SLC31A2, SLC38A3, SLC38A4, SLC6A8, SLF2, SLIT1, SLIT2, SLIT3, SMAD1, SMAD2, SMAD3, SMAD4, SMARCA2, SMARCA4, SMARCB1, SMARCC1, SMARCE1, SMC3, SMCP, SMUG1, SMURF2, SMYD3, SNAPIN, SND1, SNRPD1, SNTB1, SNW1, SNX4, SORBS2, SP1, SP100, SP110, SPAG5, SPICE1, SPINT2, SPOCK3, SPTA1, SRC, SRCAP, SREBF1, SRI, SRPK1, SRPX2, SRRM2, SRRT, SRSF1, SRSF3, SRSF9, SSB, SSR4, SSX2IP, ST3GAL1, STAB1, STAT1, STAT2, STAT3, STAT5A, STAT5B, STAU1, STK11, STRBP, SUB1, SUMO1, SUMO2, SUMO3, SUN2, SUPT6H, SVEP1, SYK, TACSTD2, TAF1, TAF11, TAF12, TAF2, TAF4, TAF6, TAF7, TAFAZZIN, TANK, TARBP2, TASOR2, TATDN1, TAX1BP1, TBC1D20, TBC1D2B, TBK1, TBP, TCERG1, TCF7L2, TCTA, TDP2, TEAD1, TERF2, TES, TFAP2C, TFDP2, TGFB1I1, TGFBR1, TGM2, THAP1, THAP11, THBS1, THRA, TICAM1, TINAGL1, TIRAP, TLE5, TLN1, TLN2, TLR4, TM4SF4, TMED7, TMEM87B, TMSB4X, TNFRSF10A, TNFRSF14, TNFRSF1A, TNIP1, TNKS, TNKS2, TNPO1, TOM1L1, TOP1, TOPBP1, TOPORS, TP53, TP53BP2, TP73, TPM1, TRA2B, TRADD, TRAF1, TRAF2, TRAF3, TRAF3IP3, TRAF6, TREX2, TRIM23, TRIM27, TRIM28, TRIM32, TRIM5, TRIO, TRIP11, TRIP13, TRRAP, TSC2, TSC22D4, TSG101, TSN, TSNARE1, TSPOAP1, TTR, TUBA1A, TUBB4A, TUBB4B, TUFM, TUT1, TXNDC11, TYK2, UBB, UBC, UBE2I, UBE3A, UBQLN1, UBQLN4, UBR4, UBXN11, UCK2, UCKL1, UGT1A6, UNG, USHBP1, USP11, USP19, USP6, USP7, UXT, VAPA, VAPB, VAV1, VAV2, VCAN, VCL, VDAC3, VDR, VIM, VPS28, VPS35, VPS72, VRK2, VTN, VWF, WAPL, WASL, WWC1, WWP1, WWP2, XAB2, XBP1, XPO1, XRCC1, XRCC4, XRCC5, XRN2, YBX1, YWHAB, YWHAE, YWHAH, YWHAQ, YWHAZ, YY1, YY1AP1, ZBTB1, ZBTB7A, ZCCHC7, ZFP36, ZG16, ZHX3, ZMYND11, ZNF251, ZNF281, ZNF410, ZNF83, ZYX, ZZZ3

Column: 1752-0509-5-13-S8.XLS-Additional_file_8-Additional_file_8_Gene-Diseases_associations
Caption: genetic diseases related proteins (DRPs) were downloaded (http://www.ncbi.nlm.nih.gov/omim; data are available in Additional file **8**)  Additional file 8Diseases Related Proteins (DRPs). The full dataset of Diseases Related Proteins and their associations with genetic diseases described in OMIM  Click here for file
Genes (1636): A2M, A4GALT, AAAS, AASS, ABCA1, ABCA12, ABCA3, ABCA4, ABCB11, ABCB4, ABCB7, ABCC11, ABCC2, ABCC6, ABCC8, ABCC9, ABCD1, ABCG5, ABCG8, ABHD14A-ACY1, ABHD5, ABR, ACAA1, ACADL, ACADM, ACADS, ACADSB, ACADVL, ACAN, ACAT1, ACE, ACHE, ACOX1, ACSL4, ACTA1, ACTC1, ACTG1, ACTN4, ACVR1, ACVRL1, ADA, ADAMTS10, ADAMTS13, ADAMTS2, ADAR, ADCY10, ADD1, ADGRG1, ADGRV1, ADH1B, ADRB1, ADRB2, ADRB3, AGGF1, AGL, AGPAT2, AGPS, AGRP, AGT, AGTR1, AGXT, AHI1, AICDA, AIP, AIPL1, AIRE, AKAP10, AKT1, AKT2, ALB, ALDH3A2, ALDH4A1, ALDH5A1, ALG1, ALG10, ALG12, ALG2, ALG6, ALG8, ALG9, ALMS1, ALOX12B, ALOX5, ALOX5AP, ALOXE3, ALPL, ALS2, ALX4, AMELX, AMH, AMHR2, AMMECR1, AMN, AMT, ANK2, ANKH, ANO5, ANTXR2, AP1S2, AP3B1, APBB2, APC, APOA1, APOA2, APOA5, APOB, APOE, APOL1, APOL2, APOL4, APP, APTX, AQP2, AQP3, AR, ARFGEF2, ARG1, ARHGAP26, ARHGEF10, ARHGEF12, ARHGEF6, ARHGEF9, ARL11, ARL6, ARSA, ARSL, ARX, ASCL1, ASPA, ASPM, ASPN, ASPSCR1, ASS1, ATCAY, ATIC, ATL1, ATM, ATN1, ATP13A2, ATP1A2, ATP1A3, ATP1B1, ATP2A1, ATP2A2, ATP2B2, ATP2C1, ATP6AP2, ATP6V0A4, ATP6V1B1, ATP7A, ATP7B, ATP8B1, ATPAF2, ATR, ATRIP, ATRX, ATXN1, ATXN2, ATXN3, ATXN7, AUH, AURKA, AVP, AVPR2, AXIN1, AXIN2, B2M, B3GALNT1, B4GALT1, B4GALT7, BAAT, BARD1, BBS1, BBS10, BBS12, BBS2, BBS4, BBS5, BBS7, BBS9, BCKDHB, BCOR, BCR, BCS1L, BDNF, BEST1, BFSP2, BLM, BLMH, BLOC1S3, BMP15, BMPR1A, BMPR1B, BMPR2, BRAF, BRCA2, BRIP1, BSCL2, BSG, BSND, BTD, BTK, BTNL2, BUB1B, C1GALT1C1, C2, C7, CA4, CABP4, CACNA1A, CACNA1C, CACNA1F, CACNA1S, CACNA2D4, CACNB4, CALCR, CAPN10, CAPN3, CASP10, CASP8, CASQ2, CASR, CAV3, CBLIF, CC2D1A, CCDC50, CCDC6, CCL2, CCM2, CCN6, CCND1, CCR5, CCT5, CD151, CD209, CD247, CD2AP, CD36, CD3D, CD40, CD40LG, CD46, CD82, CD8A, CDAN1, CDC73, CDH1, CDH23, CDH3, CDK4, CDK5RAP2, CDKL5, CDKN1B, CDKN1C, CDKN2A, CDSN, CEBPE, CEL, CEP290, CERKL, CETP, CFC1, CFH, CFL2, CFP, CFTR, CHAT, CHD7, CHEK2, CHI3L1, CHIC2, CHM, CHMP2B, CHRNA1, CHRNA2, CHRNA4, CHRNB1, CHRNB2, CHRND, CHRNE, CHRNG, CHST3, CHST6, CIITA, CILP, CLCF1, CLCN1, CLCN2, CLCN5, CLCN7, CLCNKA, CLCNKB, CLDN1, CLDN16, CLDN19, CLINT1, CLN3, CLN5, CLN6, CLN8, CLRN1, CNBP, CNGA3, CNGB1, CNGB3, CNTNAP2, COCH, COG7, COL11A1, COL11A2, COL17A1, COL18A1, COL1A1, COL1A2, COL2A1, COL3A1, COL4A1, COL4A3, COL4A4, COL4A5, COL4A6, COL5A1, COL5A2, COL6A1, COL6A2, COL6A3, COL7A1, COL8A2, COL9A2, COL9A3, COLQ, COMP, COMT, COQ2, COX15, CP, CPAP, CPN1, CPS1, CPT1A, CPT2, CR1, CR2, CRB1, CRBN, CREB3L4, CREBBP, CRELD1, CRH, CRLF1, CRTAP, CRX, CRYAB, CRYBA1, CRYBA4, CRYBB3, CRYGC, CRYGD, CSDE1, CSF2RB, CSH1, CSRP3, CST3, CSTB, CTDP1, CTH, CTLA4, CTNNB1, CTNND2, CTNS, CTSC, CTSD, CTSK, CUBN, CUL4B, CUL7, CXCL12, CXCR4, CYBA, CYBB, CYLD, CYP11A1, CYP11B1, CYP11B2, CYP17A1, CYP19A1, CYP1B1, CYP27A1, CYP27B1, CYP2A7, CYP2C9, CYP2R1, CYP3A5, CYP4V2, D2HGDH, DAO, DAOA, DBH, DBT, DCDC2, DCLRE1C, DCN, DCTN1, DCX, DDB2, DDC, DEFB4A, DEFB4B, DES, DGUOK, DHCR24, DHCR7, DHH, DIAPH1, DIAPH2, DISC1, DKC1, DLD, DLEC1, DLG5, DLL3, DLX3, DMBT1, DMD, DMGDH, DMPK, DNAH11, DNAH5, DNAI1, DNAJC19, DNM2, DNMT3B, DOLK, DPAGT1, DPM1, DRD2, DRD3, DRD4, DRD5, DSC2, DSG1, DSG2, DSG4, DSP, DSPP, DTNA, DTNBP1, DYM, DYSF, EBP, ECE1, ECM1, EDA, EDAR, EDARADD, EDN3, EDNRA, EDNRB, EFEMP1, EFEMP2, EFHC1, EFNB1, EGFR, EGLN1, EGR2, EHMT1, EIF2AK3, EIF2B1, EIF2B2, EIF2B3, EIF2B4, EIF2B5, ELAC2, ELANE, ELMOD2, ELN, ELOVL4, ELP1, EMD, EMX2, EN2, ENAM, ENG, ENPP1, EP300, EPHB2, EPHX1, EPHX2, EPM2A, EPOR, EPX, ERBB2, ERCC1, ERCC2, ERCC3, ERCC4, ERCC5, ERCC8, ERMAP, ESCO2, ESPN, ESR1, ETFA, ETFB, ETFDH, ETHE1, ETV6, EVC, EVC2, EXT1, EXT2, EYA1, EYA4, F12, F5, FANCA, FANCB, FAS, FASLG, FBLN1, FBLN5, FBN1, FBXW4, FCGR3A, FERMT1, FGA, FGB, FGD1, FGF10, FGF14, FGF23, FGF3, FGFR1, FGFR2, FGFR3, FH, FKBP5, FKRP, FKTN, FLCN, FLG, FLNA, FLNB, FLT3, FLT4, FMO3, FMR1, FOXC1, FOXC2, FOXE1, FOXE3, FOXJ1, FOXL2, FOXO1, FOXP2, FOXP3, FRAS1, FREM2, FRMD7, FRZB, FSCN2, FSHB, FSHR, FST, FTCD, FTL, FTSJ1, FXN, FXYD2, FZD4, GAA, GABBR2, GABRA1, GABRA2, GABRG2, GAD1, GALC, GALE, GALK1, GALNT3, GARS1, GATA1, GATA3, GATA4, GBA1, GBE1, GC, GCDH, GCH1, GCK, GCLC, GCM2, GCNT2, GCSH, GDAP1, GDF5, GDF6, GDI1, GDNF, GFAP, GFI1, GFM1, GGCX, GHR, GHRL, GHSR, GJA1, GJA3, GJA8, GJB1, GJB2, GJB3, GJB4, GJB6, GJC2, GK, GLA, GLDC, GLI2, GLI3, GLIS3, GLMN, GLO1, GLRA1, GLRB, GLUD1, GLUL, GMPS, GNAI2, GNAS, GNB3, GNE, GNMT, GNPAT, GNPTAB, GNPTG, GNRHR, GNS, GOLGA5, GP1BA, GP9, GPC3, GPD2, GPHN, GRHL2, GRHPR, GRK1, GRM6, GRN, GSDME, GSN, GSS, GTF2IRD1, GUCA1A, GUCY2D, GYPC, GYS2, H6PD, HABP2, HADH, HAL, HAMP, HAVCR1, HAX1, HCCS, HCN4, HCRT, HESX1, HEXB, HFE, HGD, HGSNAT, HIBCH, HIP1, HJV, HLA-C, HLA-DQB1, HLA-DRB1, HLA-DRB5, HLA-G, HLCS, HMCN1, HMGA2, HMGCS2, HNF1A, HNF4A, HNMT, HOXA1, HOXA11, HOXA13, HOXD10, HOXD13, HPD, HPRT1, HPS1, HPS3, HPS4, HPS5, HPS6, HR, HRAS, HSD11B1, HSD17B10, HSD17B3, HSD17B4, HSD3B7, HSF4, HSPB1, HSPB8, HSPD1, HSPG2, HTR2A, HTRA1, HTRA2, HYAL1, HYCC1, HYLS1, ICAM1, ICOS, IDUA, IFIH1, IFNAR2, IFNG, IFNGR1, IFNGR2, IGBP1, IGF1, IGHMBP2, IGLL1, IHH, IL10, IL11RA, IL12B, IL12RB1, IL13, IL1B, IL1RAPL1, IL1RN, IL21R, IL2RA, IL2RG, IL4R, IL6, IL7R, IMPDH1, ING1, INS-IGF2, INSR, INVS, IQCB1, IRAK4, IRF1, IRF6, IRS1, IRS2, ITGA2B, ITGA6, ITGB2, ITGB4, ITIH4, ITM2B, ITPR3, IVD, JAG1, JAK2, JAK3, JPH3, JUP, KCNA1, KCNC3, KCNE1, KCNE2, KCNE3, KCNH2, KCNJ1, KCNJ11, KCNJ2, KCNMA1, KCNMB1, KCNQ1, KCNQ2, KCNQ3, KCNQ4, KDM5C, KDR, KERA, KIAA0319, KIF1B, KIF21A, KIF5A, KIFBP, KIR3DL1, KISS1R, KIT, KLF11, KLF6, KLK4, KRAS, KRIT1, KRT1, KRT10, KRT12, KRT13, KRT14, KRT16, KRT18, KRT2, KRT3, KRT4, KRT5, KRT6A, KRT6B, KRT8, KRT81, KRT83, KRT85, KRT86, KRT9, L1CAM, L2HGDH, LAMA2, LAMA3, LAMB2, LAMB3, LAMC2, LAMP2, LAMTOR2, LARGE1, LBR, LCT, LDB3, LDLR, LDLRAP1, LEMD3, LFNG, LGI1, LHCGR, LHX3, LHX4, LIFR, LIG4, LIPH, LIPI, LITAF, LMAN1, LMBR1, LMNA, LMNB1, LMNB2, LMX1B, LORICRIN, LOX, LPL, LPP, LRP5, LRP6, LRPPRC, LRRC8A, LRRK2, LYST, LYZ, LZTS1, MAD1L1, MAF, MAMLD1, MAN2B1, MANBA, MANF, MAP2K2, MAP3K8, MAPK10, MAPK8IP1, MAPT, MARVELD2, MASTL, MATN3, MC2R, MC3R, MC4R, MCCC1, MCCC2, MCFD2, MCM6, MCOLN1, MCPH1, ME2, MECP2, MED13L, MEF2A, MEFV, MEN1, MERTK, MESP2, MET, MFN2, MGAT2, MGP, MICA, MID1, MINDY4, MINPP1, MIP, MIPOL1, MITF, MKKS, MKS1, MLC1, MLF1, MLH1, MLH3, MLLT10, MLPH, MLYCD, MMAA, MMAB, MMACHC, MMP1, MMP13, MMP2, MMP20, MMUT, MN1, MNX1, MOCS1, MOCS2, MOGS, MPDU1, MPI, MPL, MPLKIP, MPO, MPV17, MPZ, MRAP, MRE11, MRPS16, MS4A2, MSH2, MSR1, MSX1, MSX2, MTHFD1, MTHFR, MTM1, MTMR2, MTR, MTRR, MTTP, MUC7, MUTYH, MVK, MXI1, MYBPC3, MYC, MYCN, MYF6, MYH11, MYH14, MYH2, MYH3, MYH6, MYH7, MYH8, MYH9, MYL2, MYL3, MYLK2, MYO15A, MYO1A, MYO3A, MYO5A, MYO6, MYO7A, MYO9B, MYOC, MYOT, NAGA, NAGLU, NAGS, NBN, NCF1, NCF2, NDN, NDP, NDRG1, NDUFAF2, NDUFS1, NDUFS2, NDUFS4, NDUFS6, NDUFS7, NDUFS8, NDUFV1, NDUFV2, NEB, NECTIN1, NEFH, NEU1, NEUROD1, NF1, NF2, NFKBIL1, NGF, NHLRC1, NHS, NIPA1, NIPBL, NKX2-1, NKX2-5, NLGN3, NLGN4X, NLRP1, NLRP3, NLRP7, NME1-NME2, NME8, NOD2, NOG, NOS1, NOS1AP, NOS2, NOS3, NOTCH2, NOTCH3, NPC1, NPC2, NPHP1, NPHP3, NPHP4, NPHS1, NPHS2, NPM1, NPR2, NPSR1, NR0B1, NR0B2, NR3C2, NR4A2, NRG1, NRTN, NSD1, NSD3, NSDHL, NSMF, NT5C3A, NTRK1, NUP214, NYX, OAS1, OCA2, OCRL, ODC1, OFD1, OGG1, OPA1, OPA3, OPCML, OPHN1, OPN1LW, OPN1MW2, OPRM1, OPTN, OSTM1, OTC, OTOA, OTOF, OTX2, OXCT1, P2RX7, P2RY12, P3H1, PABPN1, PACRG, PADI4, PAFAH1B1, PAK3, PALB2, PALLD, PANK2, PARK7, PAX2, PAX3, PAX6, PAX7, PAX8, PAX9, PAXIP1, PC, PCBD1, PCCA, PCCB, PCDH15, PCM1, PCSK1, PCSK9, PDCD1, PDCD10, PDE11A, PDE4D, PDE6B, PDE6H, PDGFRA, PDGFRB, PDGFRL, PDHA1, PDHX, PDLIM4, PDP1, PDSS2, PDX1, PER2, PEX1, PEX10, PEX13, PEX14, PEX19, PEX2, PEX3, PEX5, PEX7, PFKM, PHEX, PHF11, PHF6, PHF8, PHGDH, PHKA1, PHKB, PHOX2A, PHOX2B, PHYH, PICALM, PIGM, PIGR, PIK3CA, PIKFYVE, PINK1, PITX2, PITX3, PJVK, PKD1, PKHD1, PKLR, PKP1, PKP2, PLA2G2A, PLA2G6, PLA2G7, PLAG1, PLAGL1, PLAU, PLCE1, PLEC, PLEKHA1, PLEKHG4, PLG, PLN, PLOD1, PLOD2, PLP1, PMM2, PMP22, PMS2, PNKD, PNPLA2, PNPO, POF1B, POLG, POLH, POMC, POMGNT1, POMT1, POMT2, POR, POU3F4, POU4F3, POU6F2, PPARG, PPARGC1B, PPM1D, PPOX, PPP1R17, PPP1R3A, PPP2R1B, PPP2R2B, PPT1, PQBP1, PRCC, PRF1, PRG4, PRKAG2, PRKAR1A, PRKCG, PRKCH, PRKCSH, PRKN, PRNP, PRODH, PROK2, PROKR2, PRPF3, PRPF31, PRPF8, PRPH, PRPH2, PRSS12, PRX, PSAP, PSAT1, PSEN1, PSEN2, PSTPIP1, PTCH1, PTCH2, PTEN, PTF1A, PTGDR, PTGIS, PTH, PTH1R, PTPMT1, PTPN1, PTPN11, PTPN22, PTPRC, PTPRJ, PTPRZ1, PUS1, PYGM, RAB27A, RAB3GAP1, RAB3GAP2, RAB7A, RAC2, RAD51, RAG1, RAG2, RAI1, RAPSN, RASA1, RASSF1, RAX2, RB1, RB1CC1, RD3, RDH12, RDH5, RECQL4, REEP1, RELN, REN, RET, RETN, RFX5, RFXANK, RFXAP, RGS4, RGS5, RGS9, RGS9BP, RHAG, RIMS1, RLBP1, RNASEL, RNF139, RNF6, ROBO2, ROBO3, ROR2, RP1, RP2, RP9, RPE65, RPGR, RPGRIP1, RPIA, RPS19, RPS24, RPS6KA3, RTN4R, RUNX1, RUNX2, RXFP2, RYR1, RYR2, SACS, SAG, SALL1, SALL4, SAMD9, SAR1B, SARDH, SAT1, SBDS, SBF2, SC5D, SCGB1A1, SCGB3A2, SCN1A, SCN1B, SCN2A, SCN4A, SCN5A, SCN9A, SCNN1A, SCNN1B, SCNN1G, SDHA, SDHB, SDHC, SDHD, SEC23A, SEC63, SECISBP2, SELE, SELENON, SELL, SELP, SEMA3E, SEMA4A, SEPTIN9, SERPINA1, SERPING1, SERPINH1, SERPINI1, SETX, SFTPA1, SFTPA2, SFTPB, SFTPC, SGCA, SGCB, SGCD, SGCE, SGCG, SGSH, SH2D1A, SH3BP2, SH3GL1, SH3TC2, SHH, SHOX, SHROOM4, SI, SIL1, SIM1, SIX1, SIX3, SIX5, SIX6, SLC11A1, SLC11A2, SLC12A1, SLC12A3, SLC12A4, SLC12A6, SLC16A1, SLC16A2, SLC17A5, SLC19A2, SLC19A3, SLC22A12, SLC22A4, SLC22A5, SLC25A13, SLC25A15, SLC25A19, SLC25A22, SLC25A3, SLC25A4, SLC26A2, SLC26A4, SLC2A1, SLC2A10, SLC2A2, SLC34A2, SLC34A3, SLC35C1, SLC37A4, SLC39A4, SLC3A1, SLC40A1, SLC45A2, SLC49A4, SLC4A1, SLC4A11, SLC4A4, SLC5A1, SLC5A2, SLC5A5, SLC67A1, SLC6A19, SLC6A2, SLC6A3, SLC6A4, SLC6A5, SLC6A8, SLC7A7, SLC7A9, SLITRK1, SLURP1, SMAD4, SMARCAL1, SMC1A, SMC3, SMN1, SMN2, SMPD1, SMS, SNAI2, SNAP29, SNCA, SNCAIP, SNCB, SNRPN, SNX3, SOCS3, SOD1, SORL1, SOS1, SOST, SOX10, SOX18, SOX2, SOX3, SOX9, SP110, SPART, SPAST, SPG11, SPG21, SPG7, SPINK1, SPINK5, SPTA1, SPTBN2, SPTLC1, SQSTM1, SSTR5, ST14, ST3GAL5, STAR, STAT1, STAT5B, STK11, STRA6, STX11, SUCLA2, SUFU, SUMF1, SUMO4, SUOX, SURF1, SYCP3, SYN1, SYN2, SYNE1, TAAR6, TACSTD2, TAF1, TAFAZZIN, TALDO1, TAP1, TAP2, TBP, TBX1, TBX19, TBX21, TBX22, TBX3, TBX4, TBX5, TBX6, TBXT, TCAP, TCF4, TCF7L2, TCIRG1, TCOF1, TDP1, TEAD1, TECTA, TEK, TERT, TF, TFAP2B, TFE3, TFR2, TG, TGFB1, TGFB3, TGFBI, TGFBR1, TGFBR2, TGIF1, TGM1, TGM5, THPO, THRB, TIMM8A, TIMP3, TJP2, TK2, TKT, TLR2, TLR5, TMC1, TMC6, TMC8, TMEM67, TMEM91, TMIE, TMPRSS15, TMPRSS3, TNFRSF10B, TNFRSF11A, TNFRSF11B, TNFRSF1A, TNFSF4, TNNI2, TNNI3, TNNT1, TNNT2, TNNT3, TNXB, TOR1A, TP53, TP63, TPH2, TPM1, TPM2, TPM3, TPMT, TPO, TPP1, TRAPPC2, TREM2, TRIM24, TRIM32, TRIM33, TRIM37, TRIOBP, TRMU, TRPC6, TRPM6, TRPM7, TRPS1, TSC1, TSC2, TSFM, TSHR, TSPAN7, TSPYL1, TTC8, TTN, TTPA, TUBA8, TUFM, TULP1, TUSC3, TWIST1, TWNK, TYMP, TYR, TYROBP, TYRP1, UBE3A, UBR1, UCHL1, UCP1, UCP2, UCP3, UGT1A6, UMOD, UNC13D, UNC93B1, UNG, UQCRB, UROS, USF1, USH1C, USH1G, USH2A, USP26, USP9Y, UTP4, VANGL1, VAPB, VCAN, VCP, VDR, VEGFA, VHL, VKORC1, VLDLR, VPS13A, VPS13B, VPS33B, VSX1, VSX2, WAS, WASHC5, WDR11, WDR36, WFS1, WHRN, WNK1, WNK4, WNT3, WNT4, WNT7A, WRN, WT1, WWOX, XBP1, XDH, XIAP, XYLT1, XYLT2, YARS1, YTHDF2, YWHAE, ZDHHC15, ZEB1, ZEB2, ZFAT, ZFHX3, ZFPM2, ZFYVE27, ZIC2, ZIC3, ZMPSTE24, ZNF365, ZNF547, ZNF750, ZNF81
